Paper: PMC13360114
Source: Rummagene, which extracts columns of genes from supplementary tables. Genes are given as human symbols even where the study used another organism, and not in the table's order.

Column: ADVS-9999-e76374-s001.docx-3-Unnamed_0; ADVS-13-e76374-s001.docx-3-Unnamed_0
Genes (7): PSMD1, C3, C2, C4A, C5, C7, C6
